Paper: PMC6675782
Source: Rummagene, which extracts columns of genes from supplementary tables. Genes are given as human symbols even where the study used another organism, and not in the table's order.

Column: 40291_2019_406_MOESM1_ESM.docx-1-SNVs_and_Indels
Caption: Supplementary material 1 (DOCX 39 kb)
Genes (20): ATM, BRCA2, CTCF, EGFR, BRAF, AKT1, BRCA1, ALK, EPHA5, EPHA3, DNMT3A, CDH1, ABL1, CSF1R, CDKN2A, EP300, AR, APC, CTNNB1, ARID1A

Column: 40291_2019_406_MOESM1_ESM.docx-1-SNVs_and_Indels_1
Caption: Supplementary material 1 (DOCX 39 kb)
Genes (20): GNAQ, JAK2, GATA3, JAK3, EZH2, HRAS, IDH2, HNF1A, FBXW7, ERBB4, GNA11, IDH1, ERBB2, FGFR3, FLT3, GNAS, KEAP1, FGFR1, KDR, FGFR2

Column: 40291_2019_406_MOESM1_ESM.docx-1-SNVs_and_Indels_2
Caption: Supplementary material 1 (DOCX 39 kb)
Genes (20): KRAS, NRAS, PDGFRA, PTCH1, MTOR, MPL, MET, NOTCH1, MAP2K1, PIK3CA, MAP3K1, LIFR, PTEN, NPM1, KIT, NAV3, PTPN11, PIK3R1, NFE2L2, MLH1

Column: 40291_2019_406_MOESM1_ESM.docx-1-SNVs_and_Indels_3
Caption: Supplementary material 1 (DOCX 39 kb)
Genes (13): SMARCB1, ROS1, TP53, STK11, RB1, VHL, SMAD2, SETD2, SMARCA4, SMO, SRC, SMAD4, RUNX1

Column: 40291_2019_406_MOESM1_ESM.docx-1-CNVs
Caption: Supplementary material 1 (DOCX 39 kb)
Genes (14): PDGFRA, KRAS, AR, FGFR2, FGFR3, BRCA1, MET, KIT, ERBB2, BRAF, PIK3CA, EGFR, BRCA2, FGFR1

Column: 40291_2019_406_MOESM1_ESM.docx-1-Fusions
Caption: Supplementary material 1 (DOCX 39 kb)
Genes (5): ROS1, RET, ALK, FGFR3, NTRK1
